Paper: PMC11196624
Gene lists read by software from the paper's tables and supplementary files (Rummagene). Names were converted to human gene symbols, whatever the organism studied; row order is not kept.

Column: Table_2.xlsx-Sheet1-NETs
Genes (167): C3, SELPLG, GSDMD, S1PR2, TLR9, NOX4, IL6, TECPR2, DECR1, MAPK3, AKT1, CCL3, ARPIN, TLR7, IL1B, DEFA3, HIF1A, KCNN3, TLR8, CXCL2, SYK, SRC, CD44, FCGR3B, ENO1, CASP1, MAPK1, LILRB2, IRAK4, S100A9, SUCNR1, CFTR, CLEC6A, TNF, H2AX, ELANE, S100A8, CSF3, FPR2, CRISPLD2, KLF2, CCDC25, CXCL8, PADI4, CXCR2, CSF3R, F3, MYD88, MME, CYBB, THBD, PIK3CG, SPP1, CCL5, SELP, PKM, SLC22A4, NLRP3, LDLR, VCAM1, ATG7, RIPK3, CREB5, PDE4B, CTSC, LDHA, ENTPD4, IL5, VIM, STAT3, WASL, PROCR, NFE2L2, PIK3CA, TNFAIP3, DDIT4, PTGER2, ORAI1, IL33, KCNJ15, CD40LG, SIGLEC14, PPARGC1A, NFIL3, EPCAM, HPSE, H3C14, PRTN3, CTSG, C1QA, ACKR3, CLEC7A, ITGB2, CCL4, MMP9, PINK1, AKT2, CYP4F3, RIPK1, P2RX1, FCAR, TKT, PTAFR, HRG, MAPK7, AGER, IL33R, PARVB, DNASE1, IRF1, IL36RN, FPR1, ACTB, ITGAM, ALPL, FCGR2B, MPO, CXCR1, CARD11, FGL2, LAMP2, ANXA2, CXCR4, SLC25A37, CPPED1, CDH1, CEACAM3, ZEB1, HSPE1, DYSF, CCL2, MAPK14, CFP, TLR2, C5AR1, BST1, S100A12, CD93, ILK, MGAM, CAMP, TIMP1, G0S2, TLR4, TNFRSF10C, HMGB1, CD177, KDM6A, CAT, MNDA, ANXA1, C3AR1, MTOR, LYZ, NFKB1, PF4, FN1, CFB, CLEC4E, CXCL1, LPAR3, SGK1, AZU1, IL17A, MCOLN3, F2RL2, SIGLEC5

Column: Table_3.xlsx-Sheet1-Unnamed_0
Genes (6): MPO, CTSG, PINK1, HSPE1, VCAM1, LDHA
